Gene lists read by software from the paper's tables and supplementary files (Rummagene). Names were converted to human gene symbols, whatever the organism studied; row order is not kept.

Genes (36): ADGRE1 C3AR1 CCL2 CCL24 CCL7 CD14 CD48 CDKN1A CHST2 CMKLR1 CX3CL1 CYBB EMP3 EREG FZD5 GCH1 HBEGF ICAM4 IL18 IL6 ITGA5 LIF MYC OSMR P2RX4 PTPRE RHOG SCN1B SEMA4D SERPINE1 SLC31A1 SLC7A2 SRI STAB1 TIMP1 TLR2
Column: main.nxml--Gene_symbol
Caption: intact cardiomyocytes from both sexes are presented in Table 1, Table 2, Table 3, **Table 4**  Core enrichment gene list of GSEA for inflammatory response genes in male miceTIMP1CD48CD14SCN1BCYBBCDKN1AOSMRC3AR1CCL7ICAM4MYCEMR1GCH1TLR2CCL2IL18EMP3PTPREEREGSTAB1FZD5RHOGSERPINE1SRISLC7A2CCL24LIFSEMA4DCMKLR1P2RX4SLC31A1IL6CHST2ITGA5HBEGFCX3CL1

Paper: PMC5198850
